Source: Rummagene, which extracts columns of genes from supplementary tables. Genes are given as human symbols even where the study used another organism, and not in the table's order.

Genes (5): AGAP1 GSE1 IMMP2L SMYD3 USP34
Column: 41467_2024_53534_MOESM1_ESM.pdf-0-Gene_name

Paper: PMC11811046
